Paper: PMC4196905
Gene lists read by software from the paper's tables and supplementary files (Rummagene). Names were converted to human gene symbols, whatever the organism studied; row order is not kept.

Column: pone.0109569.s008.xlsx-TFs-AATF
Caption: **Table S3**  Gene symbols used in the current manuscript as modulator genes or transcription factors. (XLSX)  Click here for additional data file
Genes (1663): ADNP, ADNP2, AEBP1, AEBP2, AFF1, AFF3, AFF4, AHCTF1, AHR, AIRE, AKNA, ALX1, ALX3, ALX4, ANKRD1, ANKZF1, APP, AR, ARHGAP35, ARID3A, ARID4A, ARNT, ARNT2, ARX, ASCL1, ASCL2, ASCL3, ASCL4, ASH1L, ASH2L, ATAD2, ATF1, ATF2, ATF3, ATF4, ATF5, ATF6, ATF6B, ATF7, ATOH7, ATOH8, BACH1, BACH2, BARX1, BARX2, BATF, BATF2, BATF3, BAZ1A, BAZ1B, BAZ2A, BAZ2B, BBX, BCL11A, BCL11B, BCL6, BCL6B, BCLAF1, BHLHA15, BHLHE40, BHLHE41, BLZF1, BMAL1, BMAL2, BNC1, BNC2, BORCS8-MEF2B, BPTF, BRD8, BRPF1, BTAF1, BUD31, CAMTA1, CAPN15, CARF, CARHSP1, CASZ1, CBFA2T2, CBFA2T3, CBFB, CBL, CBX2, CC2D1A, CDX1, CDX2, CEBPA, CEBPB, CEBPD, CEBPE, CEBPG, CEBPZ, CERS2, CERS3, CERS4, CERS5, CERS6, CGGBP1, CHAMP1, CHD5, CIC, CIRSR, CITED1, CITED2, CIZ1, CLOCK, CNBP, CNOT7, CNOT8, CREB1, CREB3, CREB3L1, CREB3L2, CREB3L3, CREB3L4, CREB5, CREBBP, CREBL2, CREBRF, CREBZF, CREM, CRTC2, CSRNP2, CSRNP3, CTBP1, CTBP2, CTCF, CTCFL, CUX1, CUX2, CXXC1, DBP, DBX2, DDIT3, DENND4A, DLX1, DLX2, DLX3, DLX4, DLX5, DLX6, DMAP1, DMBX1, DMRT1, DMRT2, DMRT3, DMRTA1, DMRTA2, DMRTC2, DMTF1, DNLZ, DNMT3A, DNMT3B, DRAP1, DUXA, DZIP3, E2F1, E2F2, E2F3, E2F4, E2F5, E2F6, E2F7, E2F8, E4F1, EBF1, EBF2, EBF3, EBF4, ECSIT, EDF1, EGR1, EGR2, EGR3, EGR4, EHF, ELF1, ELF2, ELF3, ELF4, ELF5, ELK1, ELK3, ELK4, EMX1, EMX2, EN1, EN2, ENO1, EOMES, EP300, EPAS1, ERF, ERG, ESR1, ESR2, ESRRA, ESRRB, ESRRG, ETS1, ETS2, ETV1, ETV3, ETV3L, ETV4, ETV5, ETV6, ETV7, EWSR1, FEV, FEZF1, FIZ1, FLI1, FLYWCH1, FOS, FOSB, FOSL1, FOSL2, FOXA1, FOXA2, FOXA3, FOXB1, FOXC1, FOXC2, FOXD1, FOXD2, FOXD3, FOXD4, FOXD4L1, FOXD4L6, FOXE1, FOXE3, FOXF1, FOXF2, FOXG1, FOXH1, FOXI1, FOXI2, FOXI3, FOXJ1, FOXJ2, FOXJ3, FOXK1, FOXK2, FOXL1, FOXL2, FOXM1, FOXN1, FOXN2, FOXN3, FOXN4, FOXO1, FOXO3, FOXO4, FOXP1, FOXP2, FOXP3, FOXP4, FOXQ1, FOXS1, FUBP1, FUBP3, GABPA, GABPB1, GABPB2, GAS7, GATA1, GATA2, GATA3, GATA4, GATA5, GATA6, GATAD1, GATAD2A, GATAD2B, GBX1, GBX2, GCFC2, GCM1, GFI1, GFI1B, GLI1, GLI2, GLI3, GLIS1, GLIS2, GLIS3, GMEB1, GON4L, GPBP1, GPBP1L1, GRHL1, GRHL2, GRHL3, GSC, GTF2IRD1, GTF2IRD2, GTF2IRD2B, GZF1, HAND1, HAND2, HBP1, HCFC1, HCLS1, HDGF, HDX, HELT, HELZ, HES1, HES2, HES4, HES5, HES6, HES7, HESX1, HEY1, HEY2, HEYL, HHEX, HIC1, HIC2, HIF1A, HIF3A, HINFP, HIRA, HIVEP1, HIVEP2, HIVEP3, HLF, HLTF, HLX, HMBOX1, HMG20A, HMG20B, HMGA1, HMGA2, HMGB1, HMGB2, HMGN5, HMX2, HNF1A, HNF1B, HNF4A, HNF4G, HNRNPAB, HOMEZ, HOPX, HOXA1, HOXA10, HOXA11, HOXA13, HOXA2, HOXA3, HOXA4, HOXA5, HOXA6, HOXA7, HOXA9, HOXB1, HOXB13, HOXB2, HOXB3, HOXB4, HOXB5, HOXB6, HOXB7, HOXB8, HOXB9, HOXC10, HOXC11, HOXC13, HOXC4, HOXC5, HOXC6, HOXC8, HOXC9, HOXD1, HOXD10, HOXD11, HOXD13, HOXD3, HOXD4, HOXD8, HOXD9, HR, HSF1, HSF2, HSF4, HSF5, HSFX2, IFI16, IFT57, IKZF1, IKZF2, IKZF3, IKZF4, IKZF5, ILF2, ILF3, INSM1, INSM2, IRF1, IRF2, IRF3, IRF4, IRF5, IRF6, IRF7, IRF8, IRF9, IRX1, IRX2, IRX3, IRX4, IRX5, IRX6, ISL1, ISL2, ISX, JARID2, JAZF1, JDP2, JUN, JUNB, JUND, KAT7, KCNH8, KDM1A, KDM5A, KDM5B, KDM5C, KLF1, KLF10, KLF11, KLF12, KLF13, KLF14, KLF15, KLF16, KLF17, KLF2, KLF3, KLF4, KLF5, KLF6, KLF7, KLF8, KLF9, KMT2A, KRABD4, KRABD5, L3MBTL1, L3MBTL4, LBX1, LBX2, LCOR, LEF1, LHX1, LHX2, LHX3, LHX4, LHX5, LHX6, LHX8, LHX9, LITAF, LMO1, LMO4, LMX1A, LMX1B, LYL1, LZTFL1, LZTR1, LZTS1, MAEL, MAF, MAFA, MAFB, MAFF, MAFG, MAFK, MAPK8IP1, MAX, MAZ, MBD1, MECOM, MECP2, MEF2A, MEF2C, MEF2D, MEIS1, MEIS2, MEIS3, MEOX1, MEOX2, MESP1, MGA, MIDEAS, MIER1, MIER2, MIER3, MITF, MIXL1, MKX, MLLT10, MLX, MLXIP, MLXIPL, MNT, MNX1, MORC2, MORC3, MORC4, MRPL28, MSC, MSL3, MSRB2, MSS51, MSX1, MSX2, MTA1, MTA2, MTA3, MTF1, MTF2, MXD1, MXD3, MXD4, MYB, MYBL1, MYBL2, MYC, MYCL, MYCN, MYF6, MYNN, MYPOP, MYRF, MYT1, MYT1L, MZF1, NANOG, NAT14, NCOR1, NEUROD1, NEUROD2, NEUROG2, NEUROG3, NFAT5, NFATC1, NFATC2, NFATC3, NFATC4, NFE2, NFE2L1, NFE2L2, NFE2L3, NFIA, NFIB, NFIC, NFIL3, NFIX, NFKB1, NFKB2, NFRKB, NFX1, NFXL1, NFYA, NFYB, NFYC, NHLH1, NHLH2, NKRF, NKX1-2, NKX2-1, NKX2-2, NKX2-3, NKX2-4, NKX2-5, NKX2-8, NKX3-1, NKX3-2, NKX6-1, NME1-NME2, NME2, NOAZFP, NOCT, NOTCH1, NOTCH2, NOTCH3, NOTCH4, NOTO, NPAS1, NPAS2, NPAS3, NPAS4, NPAT, NR0B1, NR0B2, NR1D1, NR1D2, NR1H2, NR1H3, NR1H4, NR1I2, NR1I3, NR2C1, NR2C2, NR2E1, NR2E3, NR2F1, NR2F2, NR2F6, NR3C1, NR3C2, NR4A1, NR4A2, NR4A3, NR5A1, NR5A2, NR6A1, NRF1, NRK, NRL, NSD2, OLIG1, OLIG2, ONECUT1, ONECUT2, OTP, OTX1, OTX2, OVOL1, OVOL2, PA2G4, PATZ1, PAX1, PAX2, PAX3, PAX5, PAX6, PAX7, PAX8, PAX9, PBX1, PBX2, PBX3, PBX4, PCGF2, PCGF6, PDX1, PEG3, PFDN1, PGBD1, PGR, PHF1, PHF2, PHF20, PHF21A, PHF5A, PHOX2A, PHOX2B, PHTF1, PHTF2, PITX1, PITX2, PITX3, PKNOX1, PKNOX2, PLAG1, PLAGL1, PLAGL2, PML, POU1F1, POU2F1, POU2F2, POU2F3, POU3F1, POU3F2, POU4F1, POU4F3, POU5F1, POU5F2, POU6F1, POU6F2, PPARA, PPARD, PPARG, PRDM1, PRDM10, PRDM12, PRDM13, PRDM15, PRDM16, PRDM2, PRDM4, PRDM5, PRDM8, PREB, PRKDC, PRRX1, PRRX2, PSMC3IP, PTTG1, PURA, PURB, RARA, RARB, RARG, RAX, RB1, RBAK, RBCK1, RBL1, RBL2, RBPJ, RBPJL, RBSN, RC3H1, RC3H2, RCAN1, RCHY1, RCOR2, REL, RELA, RELB, RERE, REST, REXO4, RFX1, RFX2, RFX3, RFX4, RFX5, RFX6, RFX7, RFXANK, RFXAP, RHOXF1, RHOXF2B, RLF, RNF141, RNF4, RNF6, RORA, RORB, RORC, RPL7, RREB1, RRN3, RTL3, RUNX1, RUNX1T1, RUNX2, RUNX3, RXRA, RXRB, RXRG, SALL1, SALL2, SALL4, SARNP, SATB1, SATB2, SCAND1, SCAND3, SCMH1, SCML1, SCML2, SCML4, SCRT1, SCX, SCYL1, SHOX2, SIM1, SIM2, SIN3A, SIX1, SIX2, SIX3, SIX4, SIX5, SLC26A3, SLC2A4RG, SLC30A9, SMAD1, SMAD2, SMAD3, SMAD4, SMAD5, SMAD6, SMAD7, SMAD9, SMARCA4, SNAI1, SNAI2, SNAI3, SNAPC2, SNAPC4, SNAPC5, SOHLH1, SOHLH2, SOX1, SOX10, SOX11, SOX12, SOX13, SOX14, SOX15, SOX17, SOX18, SOX2, SOX21, SOX3, SOX30, SOX4, SOX5, SOX6, SOX7, SOX8, SOX9, SP1, SP100, SP140, SP2, SP3, SP4, SP5, SP6, SP7, SP8, SPDEF, SPEN, SPI1, SPIB, SPIC, SREBF1, SREBF2, SRF, ST18, STAT1, STAT2, STAT3, STAT4, STAT5A, STAT5B, STAT6, STRN3, SUPT4H1, SUPT6H, TADA2A, TADA3, TAF1B, TAF1D, TAF2, TAF5L, TAF9, TAF9B, TAL1, TAL2, TARDBP, TBL1X, TBL1XR1, TBR1, TBX1, TBX10, TBX18, TBX19, TBX2, TBX20, TBX21, TBX3, TBX4, TBX5, TBX6, TBXT, TCEANC2, TCF12, TCF15, TCF19, TCF20, TCF21, TCF25, TCF3, TCF4, TCF7, TCF7L1, TCF7L2, TCFL5, TEAD1, TEAD2, TEAD3, TEAD4, TEF, TFAM, TFAP2A, TFAP2B, TFAP2C, TFAP2D, TFAP2E, TFAP4, TFCP2, TFCP2L1, TFDP1, TFDP2, TFDP3, TFE3, TFEB, TFEC, TGIF1, TGIF2, THAP1, THAP11, THAP7, THOC1, THRA, THRB, TLX1, TLX2, TOX2, TP53, TP63, TP73, TRAFD1, TRERF1, TRIM16, TRIM22, TRIM25, TRIM27, TRIM28, TRIM29, TRPS1, TSC22D1, TSC22D2, TSC22D3, TSC22D4, TSHZ1, TSHZ2, TSHZ3, TSLIG1, TULP4, TUT4, TUT7, TWIST1, TWIST2, UBN1, UBP1, UHRF1, USF1, USF2, UTF1, VAV1, VAX1, VAX2, VDR, VENTX, VEZF1, VPS72, VSX1, VSX2, WIZ, WT1, XBP1, YBX1, YBX2, YBX3, YEATS4, YY1, YY2, ZBBX, ZBED1, ZBED2, ZBED3, ZBED4, ZBTB1, ZBTB10, ZBTB11, ZBTB12, ZBTB14, ZBTB16, ZBTB17, ZBTB18, ZBTB2, ZBTB20, ZBTB21, ZBTB22, ZBTB24, ZBTB25, ZBTB26, ZBTB3, ZBTB32, ZBTB33, ZBTB34, ZBTB35, ZBTB37, ZBTB38, ZBTB39, ZBTB4, ZBTB40, ZBTB41, ZBTB43, ZBTB44, ZBTB45, ZBTB46, ZBTB47, ZBTB48, ZBTB5, ZBTB6, ZBTB7A, ZBTB7B, ZBTB7C, ZBTB8A, ZBTB9, ZC3H10, ZC3H11A, ZC3H12A, ZC3H12B, ZC3H12C, ZC3H12D, ZC3H13, ZC3H14, ZC3H15, ZC3H18, ZC3H3, ZC3H4, ZC3H6, ZC3H7A, ZC3H7B, ZC3H8, ZC3HAV1, ZC3HAV1L, ZC3HC1, ZC4H2, ZCCHC10, ZCCHC12, ZCCHC14, ZCCHC17, ZCCHC2, ZCCHC24, ZCCHC3, ZCCHC4, ZCCHC7, ZCCHC8, ZCCHC9, ZCRB1, ZCWPW1, ZCWPW2, ZDBF2, ZDHHC1, ZDHHC11, ZDHHC12, ZDHHC13, ZDHHC14, ZDHHC15, ZDHHC16, ZDHHC17, ZDHHC18, ZDHHC19, ZDHHC2, ZDHHC20, ZDHHC21, ZDHHC22, ZDHHC23, ZDHHC24, ZDHHC3, ZDHHC4, ZDHHC5, ZDHHC6, ZDHHC7, ZDHHC8, ZDHHC9, ZEB1, ZEB2, ZFAND1, ZFAND2A, ZFAND2B, ZFAND3, ZFAND5, ZFAND6, ZFAT, ZFC3H1, ZFHX3, ZFHX4, ZFP1, ZFP14, ZFP2, ZFP28, ZFP3, ZFP30, ZFP36, ZFP36L1, ZFP36L2, ZFP37, ZFP41, ZFP42, ZFP57, ZFP62, ZFP64, ZFP69, ZFP69B, ZFP82, ZFP90, ZFP91, ZFP92, ZFPL1, ZFPM1, ZFPM2, ZFR, ZFR2, ZFX, ZFY, ZFYVE1, ZFYVE16, ZFYVE19, ZFYVE21, ZFYVE26, ZFYVE27, ZFYVE28, ZFYVE9, ZGLP1, ZGPAT, ZHX1, ZHX2, ZHX3, ZIC1, ZIC2, ZIC3, ZIK1, ZIM2, ZKSCAN1, ZKSCAN2, ZKSCAN3, ZKSCAN4, ZKSCAN5, ZKSCAN7, ZKSCAN8, ZMAT1, ZMAT2, ZMAT3, ZMAT4, ZMAT5, ZMIZ1, ZMIZ2, ZMYM1, ZMYM2, ZMYM3, ZMYM4, ZMYM5, ZMYM6, ZMYND10, ZMYND11, ZMYND12, ZMYND15, ZMYND19, ZMYND8, ZNF10, ZNF100, ZNF101, ZNF106, ZNF107, ZNF112, ZNF114, ZNF117, ZNF12, ZNF121, ZNF124, ZNF132, ZNF133, ZNF134, ZNF135, ZNF136, ZNF138, ZNF14, ZNF140, ZNF141, ZNF142, ZNF146, ZNF148, ZNF154, ZNF155, ZNF157, ZNF16, ZNF160, ZNF165, ZNF169, ZNF17, ZNF174, ZNF175, ZNF177, ZNF18, ZNF180, ZNF181, ZNF182, ZNF184, ZNF185, ZNF189, ZNF19, ZNF195, ZNF197, ZNF2, ZNF20, ZNF200, ZNF202, ZNF205, ZNF207, ZNF208, ZNF211, ZNF212, ZNF213, ZNF214, ZNF215, ZNF217, ZNF219, ZNF22, ZNF221, ZNF222, ZNF223, ZNF224, ZNF225, ZNF226, ZNF227, ZNF229, ZNF23, ZNF230, ZNF232, ZNF233, ZNF234, ZNF235, ZNF236, ZNF239, ZNF24, ZNF248, ZNF25, ZNF250, ZNF251, ZNF253, ZNF254, ZNF256, ZNF257, ZNF26, ZNF260, ZNF263, ZNF264, ZNF266, ZNF267, ZNF268, ZNF273, ZNF274, ZNF275, ZNF276, ZNF277, ZNF28, ZNF280A, ZNF280B, ZNF280C, ZNF280D, ZNF281, ZNF282, ZNF283, ZNF284, ZNF286A, ZNF287, ZNF292, ZNF296, ZNF3, ZNF30, ZNF300, ZNF302, ZNF304, ZNF311, ZNF317, ZNF318, ZNF319, ZNF32, ZNF320, ZNF322, ZNF324, ZNF324B, ZNF326, ZNF329, ZNF331, ZNF333, ZNF334, ZNF335, ZNF337, ZNF33A, ZNF33B, ZNF34, ZNF341, ZNF343, ZNF346, ZNF347, ZNF35, ZNF350, ZNF354A, ZNF354B, ZNF354C, ZNF358, ZNF362, ZNF365, ZNF366, ZNF367, ZNF37A, ZNF382, ZNF383, ZNF384, ZNF385A, ZNF385B, ZNF385D, ZNF391, ZNF394, ZNF395, ZNF396, ZNF397, ZNF398, ZNF404, ZNF407, ZNF408, ZNF41, ZNF410, ZNF414, ZNF415, ZNF416, ZNF417, ZNF418, ZNF419, ZNF420, ZNF423, ZNF425, ZNF426, ZNF428, ZNF429, ZNF43, ZNF430, ZNF431, ZNF432, ZNF433, ZNF436, ZNF438, ZNF439, ZNF44, ZNF440, ZNF441, ZNF442, ZNF443, ZNF444, ZNF445, ZNF446, ZNF449, ZNF45, ZNF451, ZNF454, ZNF460, ZNF461, ZNF462, ZNF467, ZNF468, ZNF469, ZNF470, ZNF471, ZNF473, ZNF474, ZNF48, ZNF480, ZNF483, ZNF484, ZNF485, ZNF486, ZNF488, ZNF490, ZNF491, ZNF492, ZNF493, ZNF496, ZNF497, ZNF500, ZNF501, ZNF502, ZNF503, ZNF506, ZNF507, ZNF510, ZNF511, ZNF512, ZNF512B, ZNF513, ZNF514, ZNF516, ZNF517, ZNF518A, ZNF518B, ZNF519, ZNF521, ZNF524, ZNF526, ZNF527, ZNF528, ZNF529, ZNF530, ZNF532, ZNF534, ZNF536, ZNF540, ZNF541, ZNF543, ZNF544, ZNF546, ZNF547, ZNF548, ZNF549, ZNF550, ZNF551, ZNF552, ZNF554, ZNF555, ZNF556, ZNF557, ZNF558, ZNF559, ZNF560, ZNF561, ZNF562, ZNF563, ZNF564, ZNF565, ZNF566, ZNF567, ZNF568, ZNF569, ZNF57, ZNF570, ZNF571, ZNF572, ZNF573, ZNF574, ZNF575, ZNF576, ZNF577, ZNF578, ZNF579, ZNF580, ZNF581, ZNF582, ZNF583, ZNF584, ZNF585A, ZNF585B, ZNF586, ZNF587, ZNF589, ZNF592, ZNF593, ZNF594, ZNF595, ZNF596, ZNF597, ZNF598, ZNF599, ZNF600, ZNF606, ZNF607, ZNF608, ZNF609, ZNF610, ZNF611, ZNF613, ZNF614, ZNF615, ZNF616, ZNF618, ZNF619, ZNF620, ZNF621, ZNF622, ZNF623, ZNF624, ZNF625, ZNF626, ZNF627, ZNF628, ZNF629, ZNF630, ZNF638, ZNF639, ZNF641, ZNF644, ZNF646, ZNF648, ZNF649, ZNF652, ZNF653, ZNF654, ZNF655, ZNF658, ZNF660, ZNF662, ZNF664, ZNF665, ZNF667, ZNF668, ZNF669, ZNF670, ZNF671, ZNF672, ZNF674, ZNF675, ZNF676, ZNF677, ZNF678, ZNF680, ZNF681, ZNF682, ZNF683, ZNF684, ZNF687, ZNF688, ZNF689, ZNF69, ZNF691, ZNF692, ZNF695, ZNF696, ZNF697, ZNF699, ZNF7, ZNF70, ZNF700, ZNF701, ZNF703, ZNF704, ZNF705A, ZNF706, ZNF707, ZNF708, ZNF709, ZNF71, ZNF710, ZNF711, ZNF713, ZNF714, ZNF716, ZNF717, ZNF718, ZNF721, ZNF727, ZNF732, ZNF737, ZNF74, ZNF740, ZNF746, ZNF747, ZNF749, ZNF750, ZNF75A, ZNF75D, ZNF76, ZNF761, ZNF763, ZNF764, ZNF765, ZNF766, ZNF768, ZNF77, ZNF770, ZNF771, ZNF772, ZNF773, ZNF774, ZNF775, ZNF776, ZNF777, ZNF778, ZNF780A, ZNF780B, ZNF782, ZNF784, ZNF785, ZNF786, ZNF787, ZNF789, ZNF79, ZNF790, ZNF791, ZNF792, ZNF793, ZNF799, ZNF8, ZNF80, ZNF800, ZNF804A, ZNF805, ZNF808, ZNF81, ZNF813, ZNF816, ZNF821, ZNF823, ZNF827, ZNF829, ZNF83, ZNF830, ZNF831, ZNF835, ZNF836, ZNF837, ZNF839, ZNF84, ZNF841, ZNF843, ZNF844, ZNF845, ZNF846, ZNF85, ZNF853, ZNF860, ZNF862, ZNF875, ZNF90, ZNF91, ZNF92, ZNF93, ZNF98, ZNF99, ZNFX1, ZNHIT1, ZNHIT2, ZNHIT3, ZNHIT6, ZPR1, ZRANB1, ZRANB2, ZRANB3, ZRSR2, ZSCAN1, ZSCAN10, ZSCAN16, ZSCAN18, ZSCAN2, ZSCAN20, ZSCAN21, ZSCAN22, ZSCAN23, ZSCAN25, ZSCAN26, ZSCAN29, ZSCAN30, ZSCAN31, ZSCAN32, ZSCAN4, ZSCAN5A, ZSCAN5B, ZSCAN9, ZSWIM1, ZSWIM3, ZSWIM4, ZSWIM5, ZSWIM6, ZSWIM7, ZUP1, ZXDA, ZXDB, ZXDC, ZZEF1, ZZZ3

Column: pone.0109569.s008.xlsx-Intersection-AHR
Caption: **Table S3**  Gene symbols used in the current manuscript as modulator genes or transcription factors. (XLSX)  Click here for additional data file
Genes (208): ANKRD1, APP, AR, ARHGAP35, ARNT, ARNT2, ASCL1, ATF6, ATF6B, BARX1, BCL6, BHLHA15, BMAL1, BMAL2, BRD8, BUD31, CARHSP1, CBL, CC2D1A, CEBPA, CITED1, CITED2, CLOCK, CNOT7, CREB1, CREBBP, CREBL2, CREM, DDIT3, DMRT1, ECSIT, ELF1, ELK3, EPAS1, ERG, ESR1, ESR2, FOS, FOXC1, FOXC2, FOXD1, FOXF1, FOXH1, FOXJ1, FOXL1, FOXL2, FOXN3, FOXO1, FOXO4, GLI1, GLI2, GLI3, GSC, HBP1, HCLS1, HDGF, HES1, HES7, HEY1, HEY2, HEYL, HHEX, HIF1A, HIF3A, HINFP, HMGB1, HMGB2, HNF1A, HOXA13, HOXD3, IFI16, IFT57, IRF9, JUN, KCNH8, KLF10, KLF16, KLF6, KLF9, LEF1, LITAF, MAFA, MAPK8IP1, MECOM, MESP1, MIER1, MITF, MSX1, MSX2, MTA1, NCOR1, NEUROD1, NFAT5, NFATC1, NFE2L2, NFKB1, NFKB2, NKX2-1, NKX2-2, NKX6-1, NOTCH1, NOTCH2, NOTCH3, NOTCH4, NPAS1, NPAS2, NPAS3, NPAS4, NR0B1, NR1H2, NR1H4, NR1I2, NR1I3, NR2F1, NR2F2, NR2F6, NR3C1, NR3C2, NR4A1, NR4A2, ONECUT1, ONECUT2, OTX2, PDX1, PGR, PML, PPARD, PPARG, PRDM16, PRDM4, PRRX1, PRRX2, RARA, RARB, RARG, RB1, RBPJ, RBPJL, RCAN1, REL, RELA, RFXANK, RHOXF1, RNF4, RORA, RREB1, RUNX2, RXRA, SALL1, SIM1, SIM2, SIX3, SMAD1, SMAD2, SMAD3, SMAD4, SMAD5, SMAD6, SMAD7, SMAD9, SOX17, SOX2, SOX4, SP100, SPEN, STAT1, STAT2, STAT3, STAT4, STAT5A, STAT5B, STAT6, STRN3, TBL1X, TBL1XR1, TBXT, TCF7, TCF7L1, TCF7L2, THOC1, THRA, TP53, TP63, TP73, TRIM16, TULP4, VAV1, VDR, ZBTB33, ZC3H15, ZDHHC13, ZDHHC17, ZEB1, ZEB2, ZFAND5, ZFAND6, ZFP36, ZFYVE16, ZFYVE28, ZFYVE9, ZGPAT, ZIC1, ZNF106, ZNF219, ZNF675, ZNF8, ZPR1, ZRANB1
